Source: Rummagene, which extracts columns of genes from supplementary tables. Genes are given as human symbols even where the study used another organism, and not in the table's order.

Genes (6): CFL2, CLEC2B, HCLS1, LILRB1, PIP5K1B, PLAU
Column: medi-104-e42437-s001.docx-0-exposure; medi-104-e42437-s001.docx-1-exposure

Paper: PMC12114065
